Paper: PMC11710936
Source: Rummagene, which extracts columns of genes from supplementary tables. Genes are given as human symbols even where the study used another organism, and not in the table's order.

Column: CTM2-15-e70173-s005.xlsx-Plasma-TF-Peak-Gene_Network-Unnamed_5
Genes (56): ITCH, TXNDC5, HIPK2, ITGB1, PTPN1, GOLPH3, CD38, ATXN1, JCHAIN, GPRIN3, SPCS3, GIGYF2, TVP23C, SAMD12, CEP128, GAB1, MZB1, VPS37B, ITPR2, PDK1, PIK3R5, RPN2, RPS12, ASCC3, TPP2, IRF4, SEL1L, ZNF804A, GOLGA4, MDM2, NOP58, CDK17, GALNT2, FNDC3B, SEC14L1, CUX1, EML6, OSBPL3, SEC61B, PTPRG, SSR3, SPATS2, RBM47, RPL28, SUCO, MAN1A1, SEC24D, TP63, PABPC4, TSHR, HERC2, NAMPT, MBNL2, CPEB4, FBXW7, UBE2J1

Column: CTM2-15-e70173-s005.xlsx-Plasma-TF-Peak-Gene_Network-Unnamed_10
Genes (7): IRF7, TWIST1, IRF9, IRF2, IRF1, IRF4, HSF4

Column: CTM2-15-e70173-s004.xlsx-T-TF-Peak-Gene-Network-Unnamed_5
Genes (45): IL7R, REL, TNFAIP3, RPL10A, DNAJA1, XYLT1, KLF6, WTAP, CD44, IRF1, EZR, FOSB, NFKB1, TRA2B, RNF19A, RUNX2, SET, QKI, N4BP1, PELI1, VIM, MCL1, ZNF609, GPCPD1, RPL11, CAST, NFKBIA, YWHAQ, IL6ST, IKZF2, H3-3B, MAPRE2, TXK, ZEB2, VMP1, BCL2, RPL23, SNX9, HNRNPA1, RPS9, ZBTB16, RPL7A, AUTS2, PPP1CB, JUNB

Column: CTM2-15-e70173-s004.xlsx-T-TF-Peak-Gene-Network-Unnamed_11
Genes (11): ATF4, FOXK1, FOXO3, FOXN3, FOXK2, MEF2A, NR4A2, NR3C1, REL, NR3C2, RELA
